Source: Rummagene, which extracts columns of genes from supplementary tables. Genes are given as human symbols even where the study used another organism, and not in the table's order.

Genes (10): CD44 FLT4 GAPDH ITGA5 ITGA9 ITGB1 LYVE1 MMP14 MMP2 PDPN
Column: 42003_2024_6935_MOESM2_ESM.pdf-0-Genes

Paper: PMC11452684
